Source: Rummagene, which extracts columns of genes from supplementary tables. Genes are given as human symbols even where the study used another organism, and not in the table's order.

Genes (5): CYTL1, MBD3L3, PTPRG, SLC46A3, SYCP1
Column: v1.xml-Table_1-Symbol

Genes (10): BCHE, CA8, DHX58, FOXL1, GPC4, GPC6, PTN, PTPRG, SLC15A3, SLC46A3
Column: v1.xml-Table_3-Symbol

Paper: PMC13555958
